Paper: PMC11416585
Source: Rummagene, which extracts columns of genes from supplementary tables. Genes are given as human symbols even where the study used another organism, and not in the table's order.

Column: main.nxml-Table_3-Gene
Genes (15): IL6, MUC6, FFAR2, IL4, H6PD, SLC2A2, SLC2A1, IL2, SLC2A5, IL10, CLDN1, IL17A, FFAR4, TJAP1, ACTB
